Paper: PMC13704535
Gene lists read by software from the paper's tables and supplementary files (Rummagene). Names were converted to human gene symbols, whatever the organism studied; row order is not kept.

Column: v1.xml-Table_3-Gene
Genes (14): ADAP2, ARPC1B, ATF7IP, BST2, CD22, ITGAX, KDM2A, KIF5B, MDM4, NPL, OGFRL1, RALGDS, SELENOP, ZSWIM6
